Paper: PMC10305737
Source: Rummagene, which extracts columns of genes from supplementary tables. Genes are given as human symbols even where the study used another organism, and not in the table's order.

Column: pwac052.pdf-5-ACG
Genes (7): FBN2 FLVCR2 GCA GCG GUCY2C QPCT TBX1
